Source: Rummagene, which extracts columns of genes from supplementary tables. Genes are given as human symbols even where the study used another organism, and not in the table's order.

Genes (420): A2M ABCF3 ABHD16A ACSF2 ACTC1 ACTL9 ACTR6 ADAM2 ADAM30 ADCY3 ADCY4 ADGRD2 ADRB3 AKAP12 AKAP8L ALKAL2 ANGPT4 APOA1 AQP2 ARHGAP24 ARHGEF26 ARID3C ARL10 ARL14EP ASB1 ASB18 ASCL2 ATAT1 ATIC ATP2C2 ATP6V0D1 ATP6V1B1 B3GLCT B4GALNT1 BCAT1 BCL9 BNIP3 BNIP3L BRINP2 BTBD17 BTNL9 C10orf95 C1QL1 CACNA2D1 CACNG2 CACNG7 CATSPERQ CCDC116 CCDC170 CCDC60 CCDC63 CCDC71 CCDC8 CCDC85A CCDC88C CCL28 CCM2L CCND1 CCNG2 CD19 CDC42BPB CELSR3 CEND1 CEP70 CFAP126 CHODL CHP2 CHRND CHST1 CHST2 CILP2 CIT CLMP CLYBL CNOT12 COA7 COL17A1 COL1A1 COL23A1 COL4A2 COMP COQ3 COX4I2 CPA2 CREB5 CRH CRTAC1 CTSZ CYP26C1 DAGLA DCBLD1 DDAH2 DDX60L DENND5B DES DGKZ DIP2C DIRAS3 DKK1 DLEU7 DLGAP3 DNAH6 DNAJC6 DOC2A DPF3 DPPA5 DRD1 DUSP22 DUSP5 DYNC1H1 EBF2 EBF3 EFNA3 EHBP1L1 ELFN1 ELMO3 ENPEP EPHB1 ERAL1 EVI5 EYA1 F2R FAM110B FAM163A FAM184B FAM219A FAM32A FAM50B FAM81B FANK1 FBXO17 FBXO41 FERMT1 FGF20 FJX1 FLII FOXA2 FOXJ1 FOXK1 FUCA1 GAB4 GAL3ST2 GATA2 GCC1 GCFC2 GET4 GGN GLIPR1L2 GNG7 GNMT GOT2 GPANK1 GPR176 GPR6 GPR83 GPRC5C GPRIN2 GRIK5 GRIN2D GUCY2D GUSB H2BC18 HAPLN4 HCRTR1 HERC2 HEY2 HEYL HIC1 HLA-DOA HLA-DQB2 HLA-E HNRNPUL1 HOXA10 HOXA5 HOXA6 HRC HS6ST1 HSF5 HSPA1L HSPB1 HSPB6 IDUA INHBB IQSEC1 ISG20L2 ITGA11 KAZALD1 KCNA1 KCNA5 KCNA6 KCNJ9 KCNMB2 KCNN1 KCNN3 KCNS1 KCNS2 KIAA1549L KIF26B KIF5C KIF7 KRT5 KRT86 LAMB2 LCE3A LHX8 LMTK3 LPL LRFN3 LRIT1 LRP1 LRRC14B LRRN4CL LY6G5C LYPD5 M1AP MAGOH MAP3K8 MAPK4 MAST1 MCC MDGA1 MEDAG MEI1 MEX3B MICA MKX MLST8 MMP9 MORN1 MPPED2 MRPS2 MSC MST1R MSX1 MTCL3 MTMR7 MTSS2 MYL6B MYO1F MYT1L NADK NAPRT NAT16 NAV1 NECTIN4 NELFE NEU1 NEURL1B NEUROG1 NFE2L1 NFIX NHEJ1 NHSL1 NKAPL NKPD1 NOTCH3 NOTCH4 NOTO NPAS4 NPHS2 NTN1 NUBP1 NUMA1 ONECUT1 OTX1 PARP6 PBX2 PCDHB15 PCDHB3 PCK1 PER3 PF4 PGAM2 PHAX PHETA2 PIK3R4 PIM3 PLEKHG3 PLEKHH3 PLEKHM2 PLIN5 POLR2C PON3 POU2AF2 PPARGC1A PPP2R3A PRKD1 PROCR PRR23C PRRC2A PRRT1 PRRT3 PSMD6 PTGER1 PTK6 PTN PTP4A1 PTPN21 PZP RAB11FIP4 RAB3C RAB3D RAB4A RAMP1 RASAL1 RASL11B RBM33 RBM44 RBM46 RBP4 RCBTB1 RHBDL1 RIN1 RNF207 ROPN1 RP1 SACK1H SBK2 SCAND3 SCARA5 SCHIP1 SCN8A SCNN1B SCNN1G SCUBE1 SEC23A SEC31B SELENOH SEMA3G SEMA4B SEMA5A SEMA5B SGCB SHCBP1L SIX5 SKIDA1 SLC12A8 SLC16A12 SLC1A6 SLC25A2 SLC25A40 SLC26A1 SLC2A1 SLC30A10 SLC30A3 SLC44A4 SLC4A11 SLC7A4 SLC9A3 SLMAP SLN SNX22 SP6 SPAG5 SPEG SPIB SPMAP1 SPRED3 SYN3 SYNGAP1 SYNGR3 SYT7 TAF7 TAS1R3 TBC1D16 TBL2 TBX15 TEF TEX2 TFR2 TINAGL1 TM4SF5 TMEM102 TMEM125 TMEM185B TMEM216 TMEM266 TNFRSF11A TNS3 TNXB TRHR TRIL TRPM6 TRPV3 TUBB TULP1 UBE4A UCN USH1G UTP25 VARS1 VPS25 VWA2 VWA3B VWA7 VWDE VWF WNT11 WNT3 WNT3A YDJC YJEFN3 ZBTB46 ZFHX3 ZFP42 ZMAT2 ZNF114 ZNF251 ZNF264 ZNF34 ZNF362 ZNF418 ZNF469 ZNF518A ZNF540 ZNF544 ZNF575 ZNF668 ZNF827 ZSCAN1
Column: pgen.1003763.s009.xls-Sheet1-Unnamed_1
Caption: in Pan species, 101 genes in Gorilla species and 445 genes in Pongo species (**Table S3**)  815 genes associated with species-specific methylation changes.(XLS)  Click here for additional data file

Genes (172): ABR ACP1 ACVR1C AGO1 AGO3 AGPAT1 AJUBA ALAS1 ALDOA ANXA2 APBB2 ARHGEF3 ASB1 ATP1A2 ATP5PO ATP6V0D1 B3GALT4 BBOX1 BNIP3 BRF1 BTAF1 C6orf136 CA3 CACNB2 CALN1 CCNL1 CDK10 CELF1 CERS2 CHRM1 CHRM2 CIB1 CNN1 CNR1 COCH COX4I1 CRYAA CSNK1D CSNK1E CYB5R1 DAB2IP DCBLD1 DDB2 DNMT3B DSCAM DTX1 DUSP14 DUSP22 DYRK2 EDNRB EEF1E1 ESRRA FBXO21 FBXO27 FEZ1 FGF20 FOXP1 FRG1 GABBR1 GABRG1 GADD45A GAP43 GAS2 GAS7 GDNF GEMIN6 GET1 GJB6 GNAS GNMT GPR6 GRIA1 GRM4 GTF2B GTF2H4 HADHB HAS2 HLF HOXB9 HOXC13 HOXC4 HS6ST1 HTR2A INPP4A IRF6 KCNG1 KCNIP4 KCNJ15 KCNK1 KCNMB2 KIFC3 LDHC LTB4R2 MACROH2A2 MBL2 MBP MEST MMD MORF4L1 NACA NAV1 NEDD4L NFYC NPPA NRXN3 ORMDL3 OSBPL3 OSBPL9 PACRG PAK1 PANK3 PBX2 PCYT2 PEG10 PHAX PITX3 PKP1 PLEKHA3 PNOC POLR2C PON3 PPIE PPM1A PPM1B PPP1R1B PPP2CB PPP2R2B PRLR PRPH PSMA1 PSMB2 PSMD11 PSMD5 PTN PXK RAN RANBP1 RARB RASSF6 RBFOX1 RPL19 RUNX1 RUNX3 SAE1 SCP2D1 SDHB SGCE SH3BP5 SH3GLB1 SLC10A4 SLC1A4 SLC25A20 SLC35D1 SLC8A3 SNRPN SOD3 SOSTDC1 SPOP ST13 TACSTD2 TBX21 TCEA2 TEAD3 TK1 TRPM3 TUBB TWIST1 UBB UBE2C VPS16 WARS1 XPNPEP1
Column: pgen.1003763.s012.xls-Sheet1-Table_S6_184_genes_that_show_perfect_conservation_of_amino_acid_sequence_between_human_and_chimp_but_which_have_significant_epigenetic_changes
Caption: at the amino acid level, yet they show significant epigenetic differences at their promoter (**Table S6**)  184 genes that show perfect conservation of amino acid sequence between human and chimpanzee, but which have significant epigenetic changes within their promoter regions.(XLS)  Click here for additional data file

Paper: PMC3764194
